Paper: PMC3276178
Source: Rummagene, which extracts columns of genes from supplementary tables. Genes are given as human symbols even where the study used another organism, and not in the table's order.

Column: 627.nxml--Human_Genes
Caption: linkages were discovered, 10 of the 12 phenotypes defined 13 suggestive ethanol-induced ataxia QTL (**Table 2**)  Summary of BXD linkage and human association of the syntenic locusGPC5EFHD1ANGPT4NLGN1ELAC2DCCZCCHC2SLIT3SVOPTBK1DTNAGRB7MRPS30
Genes (13): ANGPT4, DCC, DTNA, EFHD1, ELAC2, GPC5, GRB7, MRPS30, NLGN1, SLIT3, SVOP, TBK1, ZCCHC2
